Paper: PMC12516475
Gene lists read by software from the paper's tables and supplementary files (Rummagene). Names were converted to human gene symbols, whatever the organism studied; row order is not kept.

Column: mco-23-05-02896.nxml-Table_IV-A_Increased_in_Caki_AX_cells
Genes (13): NFATC3, NFATC4, PDGFC, PIK3CA, PIK3CB, PIK3R1, PLCG2, PPP3R2, RAC2, SH2D2A, SPHK1, VEGFC, VEGFD
